Paper: PMC9707336 (part 4 of 4)
Source: Rummagene, which extracts columns of genes from supplementary tables. Genes are given as human symbols even where the study used another organism, and not in the table's order.

Column: Table_3.xlsx-Test_vs_Control_hypo-down-Methylation; Table_3.xlsx-Test_vs_Control_hypo-down-Expression
Caption: and that of 1890 hypomethylated mRNAs was downregulated ( Figures 2A, C, E ; **Table S3**)  Click here for additional data file
Genes (1584): AADAT, ABCB7, ABCC8, ABCG4, ABHD2, ACAD10, ACAN, ACE, ACO1, ACOT2, ACOT7, ACSL6, ACTR3B, ACVRL1, ACY1, ACY3, ADAMTS9, ADAMTSL2, ADAP1, ADCK1, ADCY5, ADCY6, ADGRB1, ADGRE3, ADGRG1, ADGRG5, ADM2, ADRA1D, AGAP3, AGBL2, AGFG2, AHCYL1, AK3, AK8, AKAP6, AKIRIN1, ALAD, ALAS1, ALDH18A1, ALDH1A2, ALDH5A1, ALDOB, ALK, ALOX15B, ALOXE3, ALPG, AMN1, AMZ2, ANAPC15, ANKRD17, ANKRD35, ANKS1B, ANKS3, ANO3, ANO7, ANOS1, ANXA9, AOC1, AP1B1, APBB2, APELA, APH1A, APLP1, APOA1, APOL4, AQP1, ARHGAP12, ARHGAP25, ARHGAP27, ARHGAP39, ARHGAP9, ARHGEF10L, ARHGEF25, ARHGEF7, ARID1A, ARID1B, ARID3A, ARID3B, ARMC5, ARNT, ASB10, ASIC1, ASIC2, ASIC3, ASNS, ASTE1, ASTN2, ATAT1, ATF3, ATF5, ATG13, ATG5, ATL1, ATOX1, ATP11C, ATP1B4, ATP2A3, ATP2B1, ATP2B4, ATP5F1D, ATP5MC2, ATP5MJ, ATP6V0A1, ATRIP, ATXN2L, AVPR2, AZGP1, B3GNT3, B3GNT7, B4GALT4, BABAM2, BACE1, BACE2, BAG6, BAIAP3, BAMBI, BAZ1A, BBIP1, BBS5, BCAM, BCAS3, BCL11A, BCL2L1, BCL2L11, BCL2L12, BCL6, BCORL1, BDKRB1, BEX2, BIN1, BPIFB2, BRD8, BRF1, BRINP3, BRIP1, C18orf32, C19orf12, C1QL1, C1QTNF1, C1orf167, C1orf226, C1orf54, C2, C20orf141, C20orf96, C2CD5, C4BPB, C5AR1, C5orf58, C6orf15, C9orf43, CA1, CA12, CAAP1, CABIN1, CABP1, CACNA1C, CACNA1G, CACNA2D2, CACNA2D3, CACNB1, CACNB4, CACNG4, CADM1, CALCA, CALCRL, CALML4, CAMK1G, CAMK2B, CAMKV, CAMTA2, CAND2, CANT1, CAPNS1, CARD18, CARHSP1, CARMIL1, CASKIN2, CASP10, CAV1, CBX2, CBX3, CCDC12, CCDC148, CCDC159, CCDC77, CCDC85A, CCDC9, CCDC92, CCER2, CCK, CCL18, CCNA1, CCNB1IP1, CCR8, CCS, CCT7, CD164, CD177, CD2, CD2BP2, CD33, CD59, CDC14A, CDH11, CDH23, CDHR5, CDK13, CDK16, CDK19, CDK5RAP3, CDO1, CDRT15L2, CEACAM3, CEACAM4, CELA3A, CELA3B, CELF1, CELF6, CELSR2, CELSR3, CENPN, CENPT, CERCAM, CERS3, CES1, CETP, CFAP74, CFHR3, CFL1, CFLAR, CFP, CHGB, CHPF2, CHRDL1, CHRM2, CHRNA4, CHRND, CHRNG, CHTOP, CIDEB, CIDEC, CISH, CLDN15, CLDN19, CLDN4, CLDN9, CLEC2A, CLK3, CLMP, CLSPN, CLSTN3, CMC2, CMTM8, CMTR1, CNIH4, CNP, CNST, COA4, COA6, COL20A1, COL3A1, COL4A6, COL6A2, COL6A3, COL8A2, COMMD4, COMMD6, COQ10A, COQ4, COQ8A, COQ8B, CORO7-PAM16, COX5B, CPB2, CPN2, CPNE9, CPSF1, CPT1B, CRABP2, CRISP1, CRNKL1, CRNN, CRYZ, CSDE1, CSNK1E, CSNK2A1, CSPG5, CT45A6, CTDSP2, CTHRC1, CTNNA1, CTNNBIP1, CTSB, CUL1, CUTA, CXADR, CYB5R1, CYBA, CYFIP1, CYFIP2, CYP21A2, CYP2W1, CYP4F12, CYP7B1, DALRD3, DAPK2, DAW1, DAZAP1, DAZAP2, DCT, DCTN3, DCX, DDAH2, DDOST, DEMA1, DENND2A, DENND4B, DERL1, DES, DESI2, DGAT1, DGKZ, DHRS1, DHRS12, DIMT1, DIRAS1, DIS3L, DKK3, DKKL1, DLL3, DMKN, DMPK, DMTN, DNAI2, DNAI3, DNAJB5, DNAJC4, DNTT, DOCK3, DOK3, DOK7, DOLPP1, DOT1L, DPP6, DPY19L1, DQX1, DRGX, DRP2, DSCAML1, DTNA, DUSP15, DUSP6, DYNC2LI1, DYRK1A, E2F8, EBF1, EBF3, EBNA1BP2, ECSIT, ECT2L, EDA2R, EEF1AKMT3, EEF1D, EFCAB11, EFHB, EFHC1, EFL1, EFTUD2, EGR2, EIF3F, EIF3K, EIF3L, EIF4G1, ELMOD3, ELOVL7, ENOPH1, ENPP2, ENPP3, ENPP5, EOLA2, EPB42, EPHX1, EPN3, EPYC, ERAS, ERI1, ERMN, ERVK3-1, ESR2, ETFB, ETFBKMT, ETFRF1, ETNPPL, ETV2, ETV4, ETV7, EVI5L, EVX1, EXO5, EXT2, EXTL2, F2RL1, F2RL3, FAHD2A, FAIM, FAM114A1, FAM131B, FAM13C, FAM3A, FAN1, FANCD2OS, FBLN7, FBN3, FBXL15, FBXO2, FBXO39, FBXO5, FBXO7, FBXW7, FCGR3A, FCRLB, FEV, FEZF2, FFAR2, FGF17, FGF21, FGFBP3, FGFR1, FGFR4, FGFRL1, FILIP1L, FIP1L1, FLII, FLNA, FLNC, FMO4, FN1, FOLR1, FOXN3, FOXRED2, FRG2C, FRS2, FUS, FUT3, FUT6, FXYD2, FXYD3, FXYD5, GAA, GAB2, GABRB2, GABRB3, GAL3ST1, GALNT13, GAPDH, GAREM1, GARIN5B, GAS2L1, GAS2L3, GAST, GATA2, GATA4, GBGT1, GCH1, GCKR, GFM1, GFRA1, GGT7, GH2, GHR, GHRHR, GJA10, GLI1, GLIPR2, GLTPD2, GNA15, GNAI2, GNAS, GNB3, GNG5, GNGT1, GNLY, GOLPH3, GOT1, GPAT3, GPBAR1, GPER1, GPHRA, GPN1, GPNMB, GPR15LG, GPR160, GPR84, GRAMD2B, GRAP2, GRB10, GRHPR, GRIK5, GSDMA, GSDMD, GSG1, GSG1L2, GSS, GSTK1, GTF2IRD1, GUCA2A, GULP1, GYG2, H1-7, H4C5, HAAO, HABP2, HBZ, HCN2, HCRT, HCRTR1, HDAC6, HDGF, HDIP1, HEATR9, HELZ2, HEPACAM2, HES7, HEXA, HHIPL1, HIBCH, HIF3A, HIGD2A, HIPK4, HIRIP3, HIVEP3, HMG20B, HMGA1, HMGB3, HMGCLL1, HMGCS1, HMGXB3, HNF1B, HNRNPF, HOMER3, HOPX, HOXB2, HOXB3, HOXB8, HOXC4, HOXC9, HPCAL4, HSD17B1, HSD17B2, HSD3B7, HSPA12B, HSPBP1, HTR3B, HTR3E, HYAL2, HYI, ICAM2, ICAM3, IDH3B, IDNK, IDS, IDUA, IFI27, IFIT1, IFNL3, IFRD2, IFT38, IFT56, IGF1, IGF2BP2, IGFBP4, IGFL3, IGFL4, IGSF1, IGSF11, IGSF9, IKZF1, IL10RB, IL11, IL17RC, IL18, IL19, IL1R1, IL24, IL32, IL34, IL37, IL38, IL6, ILK, IMP3, IMP4, INAVA, INCA1, INHBE, INPP1, INPP5E, INPP5K, INSC, INTS6, IP6K2, IPO13, IQCE, IQGAP3, IRAK1, IRF3, IRF7, ISG20, ISLR2, ISYNA1, ITGA10, ITGAV, ITGAX, ITPKC, ITPRID2, ITSN1, IZUMO4, JAKMIP2, JAM3, JUP, KAT7, KAZN, KBTBD4, KCNC3, KCNH2, KCNIP2, KCNJ10, KCNK7, KCNMA1, KCNN4, KCNQ5, KCNS1, KCTD1, KCTD12, KDELR1, KDM3A, KHDRBS1, KIAA0930, KIAA1671, KIR3DL2, KIRREL1, KLC4, KLF12, KLF14, KLHL17, KLHL2, KLHL28, KLHL8, KLK11, KLK3, KLK8, KLRG1, KMT2E, KPNA2, KRT16, KRT17, KRT31, KRT38, KRT6B, KRT75, KRT84, KRT85, KRTAP10-3, KRTAP10-9, KRTAP16-1, KRTAP4-12, KRTAP4-5, KRTAP4-6, KRTAP5-4, KRTAP5-9, KXD1, KY, L3HYPDH, LAIR1, LALBA, LAMA4, LAMC2, LAMP2, LAMTOR5, LARP1, LARP1B, LASP1, LAT2, LAYN, LCE6A, LDHB, LEF1, LENEP, LGALS14, LGALS7, LHX1, LHX5, LHX6, LILRB1, LIMA1, LMBR1, LMO4, LMOD3, LMX1B, LNP1, LNPEP, LPA, LPAR2, LPGAT1, LRIG3, LRRC14B, LRRC26, LSR, LTB4R2, LTBR, LTF, LY6E, LY6G6D, LYPD6B, LYPLAL1, LYRM9, MAB21L1, MAD2L2, MADCAM1, MAFF, MAGEA8, MAGI2, MAGIX, MAGT1, MAN2A2, MAP1A, MAP2, MAP3K4, MAP3K7CL, MAP4K2, MAPK10, MAPK3, MAPKAPK3, MAPT, MARCHF9, MAST1, MAST4, MAZ, MBD1, MBNL1, MCF2L, MCFD2, MCM6, ME3, MED19, MED21, MED8, MEGF8, MEIKIN, MEIOSIN, METRN, METTL27, MEX3B, MFSD11, MGAT5B, MGLL, MGST1, MIA3, MICAL3, MICALL2, MIF4GD, MINDY1, MIS12, MKNK2, MLF2, MLLT10, MLXIPL, MMAB, MND1, MOBP, MOCS1, MOV10, MOXD1, MPIG6B, MPST, MRPL24, MRPL39, MRPL9, MRRF, MS4A4E, MSANTD1, MSI2, MSL1, MSL3, MSLN, MSX2, MT1G, MT1H, MT3, MTFP1, MTHFD1L, MTHFSD, MTMR2, MTRF1L, MTSS2, MUC1, MUC13, MUC5AC, MUC8, MYBPC1, MYH11, MYH14, MYL1, MYL6, MYL7, MYO1F, MYPOP, NACA, NAF1, NARF, NAT10, NAV1, NAXE, NBPF6, NBR1, NCAM1, NCAM2, NCBP2, NCKAP5L, NCLN, NCOA2, NCR3, NDC1, NDFIP2, NDOR1, NDRG1, NDRG4, NDUFAF3, NEDD1, NEDD4L, NEIL1, NELFA, NELL2, NEMP2, NETO1, NEURL2, NEUROD2, NEUROD4, NF2, NFATC4, NFE2, NFIA, NFIC, NFIX, NFX1, NGF, NHERF4, NHLH2, NIBAN3, NISCH, NKIRAS1, NKIRAS2, NKRF, NKX3-1, NLE1, NLGN4Y, NLRP6, NME1, NME2, NOL3, NOL4, NOL4L, NOS3, NOVA1, NPAS2, NPAS3, NPBWR2, NPFFR2, NPR3, NR1I2, NR1I3, NR3C2, NR5A1, NRCAM, NRG1, NRP1, NSD1, NSG1, NSUN2, NSUN5, NSUN7, NUDT1, NUDT2, NUMBL, NUP107, NUP35, NUP62, NUTM1, NXPH1, OAS2, OBI1, OGDHL, OIT3, OLFML1, OLFML2B, OPRD1, OPRM1, OPTC, OR10D3, OR10G3, OR10H5, OR10J1, OR13G1, OR14A16, OR1A1, OR1I1, OR1K1, OR1L6, OR2AG2, OR2B11, OR2L2, OR2T10, OR2T33, OR3A2, OR51D1, OR5A2, OR5H1, OR6F1, OR7D4, OR7G1, OR8D4, OR8H1, OR9A4, OR9K2, ORC6, ORMDL3, OS9, OSBP2, OSBPL10, OSBPL3, OSGEPL1, OSGIN1, OSMR, OST4, OTOA, OTOF, OXA1L, OXR1, OXT, P2RY4, PACSIN1, PAGE3, PAH, PAICS, PALLD, PALM, PARD3B, PARP16, PATL2, PAX2, PAX4, PAX6, PBX1, PCARE, PCDH12, PCDH8, PCDHGC4, PCGF2, PCID2, PCSK1N, PCSK2, PCSK6, PCYOX1L, PDCD1, PDCD6IP, PDE4C, PDE6H, PDE8B, PDP1, PDYN, PDZD11, PDZK1, PEAR1, PEG10, PELI3, PGAP2, PGAP4, PGBDF, PGC, PGLYRP2, PGLYRP4, PHACTR3, PHGR1, PHKG1, PHOSPHO1, PHOSPHO2, PHOX2A, PHTF1, PHYHD1, PHYHIP, PIANP, PIEZO2, PIGO, PIP4P1, PITRM1, PIWIL2, PLA2G2A, PLA2G2C, PLA2G2D, PLA2G2E, PLA2G4B, PLA2G4D, PLA2G5, PLAC9, PLAGL1, PLAT, PLCD1, PLCD4, PLEKHA4, PLEKHG4, PLIN3, PLIN4, PLLP, PLP1, PLXNA4, PMEL, PMFBP1, PNLIPRP3, POC1A, PODN, PODXL, POFUT1, POGLUT3, POLL, POLR1B, POLR1D, POLR1H, PORCN, PPIL2, PPP1R12B, PPP1R14A, PPP1R21, PPP1R3F, PPP1R7, PPP2R2B, PRAC2, PRDM11, PRDM5, PRDM8, PRELID2, PRKAG3, PRKD2, PRKG1, PRNP, PRPF40A, PRR11, PRR16, PRR30, PRR36, PRR5, PRR5L, PRR9, PRRG1, PRRG3, PRSS22, PRSS36, PRSS37, PSD, PSG3, PSG9, PSMA5, PSMC3, PSME3IP1, PSPH, PTAFR, PTBP1, PTBP3, PTPRA, PTPRJ, PTTG1, PUF60, PVALB, PVR, PXK, RAB34, RAB5C, RABAC1, RABGGTA, RAD1, RAD17, RAD54L, RAF1, RAI14, RALGAPA1, RAMP1, RAPGEF2, RAPGEFL1, RARA, RASAL1, RASGEF1A, RASGEF1C, RAVER2, RBFOX3, RBM19, RBM26, RCAN3, RDH12, REC8, RECQL4, REEP1, REG3A, REP15, RET, RFC5, RFX1, RFXANK, RGS19, RGS20, RGS22, RGS3, RGS6, RHCE, RHO, RHOD, RIC3, RILP, RIMS2, RINL, RIPK3, RIPOR2, RIPPLY1, RLN3, RMDN2, RNASE1, RNF11, RNF126, RNF166, RNF167, RNF181, RNF25, RNF38, RNF39, RNF41, RNF44, RNGTT, RNH1, ROBO2, ROBO4, ROS1, RPH3A, RPL10, RPL15, RPL17, RPL35, RPL36, RPL3L, RPL7A, RPL8, RPP21, RPS19, RPS26, RPS27A, RPS6KA1, RPUSD4, RSPO4, RSU1, RTN4, RUFY2, RUNX1T1, S100A2, S100B, S1PR5, SACK1A, SALL3, SAMD11, SAMD4A, SAP30, SATB1, SATB2, SAYSD1, SBK2, SCAMP5, SCARF1, SCML2, SCN5A, SCRT2, SDR39U1, SEC14L1, SEC31A, SEC61A2, SELENBP1, SELPLG, SEMA6C, SEPTIN1, SEPTIN3, SEPTIN4, SEPTIN9, SERINC2, SERPINA6, SERPINA9, SERPINB10, SERPINB7, SERPING1, SERPINH1, SESN3, SETD4, SFR1, SFTA2, SFXN5, SGCE, SGCZ, SGO1, SGSM1, SH2D1A, SH2D2A, SH2D4A, SH2D7, SHANK3, SHARPIN, SHBG, SHC1, SHD, SHE, SHFL, SHMT2, SHOX, SHROOM4, SIGIRR, SIGLEC10, SIK2, SIPA1L1, SKIL, SLAMF8, SLC10A3, SLC12A6, SLC12A9, SLC13A1, SLC13A5, SLC14A2, SLC16A5, SLC18A1, SLC1A7, SLC22A13, SLC22A23, SLC24A4, SLC25A14, SLC25A17, SLC25A18, SLC25A19, SLC25A25, SLC25A28, SLC25A39, SLC25A40, SLC25A45, SLC27A3, SLC27A5, SLC28A1, SLC29A4, SLC2A11, SLC2A4RG, SLC2A5, SLC30A2, SLC34A2, SLC35A2, SLC35A4, SLC35G2, SLC38A10, SLC39A1, SLC3A2, SLC41A2, SLC41A3, SLC46A3, SLC48A1, SLC4A11, SLC4A2, SLC50A1, SLC6A1, SLC6A13, SLC6A16, SLC6A20, SLC6A6, SLC6A9, SLC71A2, SLC7A2, SLC9A3, SLC9A6, SMIM26, SMIM5, SMOX, SMPDL3A, SNORC, SNTA1, SNU13, SNX10, SNX11, SNX7, SOCS5, SOHLH1, SORBS2, SOX12, SOX9, SP4, SP7, SPACA6, SPAG6, SPAG7, SPATA31F3, SPATA4, SPDL1, SPINK2, SPINK4, SPIRE1, SPMIP8, SPN, SPOCD1, SPOCK2, SPRR2G, SPRY3, SPTBN4, SQLE, SREBF1, SRP9, SRPK2, SRSF7, SSX2, ST3GAL3, ST3GAL5, ST3GAL6, ST7, STAB2, STAC3, STAMBP, STAT5A, STAU2, STIL, STMN2, STX10, STXBP1, SUGP2, SULF1, SULT1A2, SUMF1, SUN1, SUPV3L1, SV2A, SYBU, SYN1, SYNPR, SYNRG, SYTL1, TAF1D, TAF6L, TAF7L, TARM1, TARS1, TAS1R3, TAS2R41, TBC1D14, TBC1D21, TBC1D30, TBC1D7, TBC1D8, TBL3, TBXAS1, TBXT, TCF4, TCF7, TCF7L2, TCN2, TEAD2, TEAD4, TEDDM1, TEKTL1, TEN1, TENM3, TEPSIN, TEX44, TFF3, TGDS, TGIF1, THAP7, THBS4, THEMIS2, THNSL1, THNSL2, THPO, TIE1, TIMCC, TIPARP, TKFC, TLCD4-RWDD3, TLE3, TLE4, TM4SF19, TM7SF2, TM9SF1, TMBIM6, TMEM106A, TMEM108, TMEM121B, TMEM131, TMEM140, TMEM147, TMEM150A, TMEM184A, TMEM201, TMEM210, TMEM215, TMEM230, TMEM231, TMEM234, TMEM235, TMEM25, TMEM51, TMEM59, TMEM9, TMEM95, TMPO, TMTC1, TNFRSF18, TNFSF14, TNFSF8, TNIP1, TNNT2, TNNT3, TNPO2, TNR, TNS2, TNS3, TOM1L1, TOM1L2, TOMM40, TOMM7, TOR2A, TP53, TP53I11, TP53I13, TP63, TPBGL, TPH2, TPM2, TPM4, TPP2, TRABD, TRAF6, TRAPPC2B, TRAPPC3, TRERF1, TRIM37, TRIM41, TRIM47, TRIM5, TRIM54, TRIM69, TRIP6, TROAP, TRPM2, TRPM8, TRPT1, TRPV4, TSC2, TSC22D1, TSHR, TSNARE1, TSNAXIP1, TSPAN18, TSPAN7, TSPO, TSPYL4, TTC14, TTC31, TTC6, TTLL10, TTLL2, TTN, TUBGCP3, TULP3, TYROBP, UBA52, UBD, UBE2A, UBE2E3, UBE2F, UBE2I, UBE4B, UBL7, UCHL5, UCN3, UFD1, UGT1A9, ULBP3, UPK3B, URM1, UROC1, USB1, USH2A, UTF1, VARS2, VAX2, VDAC1, VEZF1, VPS26A, VPS28, VPS29, VPS51, VPS8, VRK2, VWA5B2, VWA7, VWCE, WDR17, WDR24, WDR81, WDR87, WFDC2, WNK1, WNK2, WNK3, WNT9B, WWC1, XKR3, XRRA1, YBEY, YIPF7, YJU2B, YME1L1, YY1AP1, ZAP70, ZAR1, ZBP1, ZBTB49, ZC3H11A, ZC3H12A, ZC3HC1, ZCCHC14, ZCCHC18, ZDHHC1, ZDHHC22, ZDHHC8, ZFAND6, ZFAT, ZFP42, ZFP69, ZFPL1, ZFX, ZKSCAN1, ZKSCAN3, ZMYND11, ZMYND15, ZMYND8, ZNF140, ZNF160, ZNF165, ZNF174, ZNF185, ZNF205, ZNF211, ZNF23, ZNF232, ZNF233, ZNF251, ZNF277, ZNF280A, ZNF287, ZNF300, ZNF343, ZNF415, ZNF439, ZNF484, ZNF488, ZNF534, ZNF569, ZNF592, ZNF595, ZNF608, ZNF623, ZNF669, ZNF678, ZNF691, ZNF706, ZNF710, ZNF761, ZNF804B, ZNF836, ZNF839, ZNF84, ZNHIT2, ZNRD2, ZP3, ZSCAN18, ZSCAN4, ZSWIM4, ZSWIM8
